Paper: PMC6984796 (part 16 of 16)
Source: Rummagene, which extracts columns of genes from supplementary tables. Genes are given as human symbols even where the study used another organism, and not in the table's order.

Column: Supplementary_Data1.xlsx-SI_D__LNCaP_si_vs_scr_Hx-Unnamed_3
Caption: expressed between siMB and MB+ control cells under equivalent oxygen conditions (Tables I and **SI**)
Genes (800): AADAT, ABHD2, ACKR3, ACP3, ADAM7, ADAM9, ADAMTS1, ADRA2A, AHCY, AHNAK, AK2, ALCAM, ALDH1A3, ALDH3B2, ALDH4A1, AMACR, AMD1, ANGPT2, ANKRD52, ANP32B, ANP32E, APEX1, APH1B, API5, APOO, ARF4, ARFGEF3, ARHGAP29, ARHGEF37, ARHGEF5, ARHGEF9, ARL5B, ARLN, ARPP19, ASAH1, ATF4, ATP2C1, ATP5F1B, ATP5F1C, ATP5MC1, ATP5MC3, ATP5ME, ATP5PD, ATP6V0C, ATP9A, B2M, B3GALNT2, BAMBI, BARD1, BCHE, BCL2L1, BIK, BLOC1S4, BLTP2, BMPR1B, BNIP3, BTF3, BTG1, BTG3, BZW1, C1QBP, C1QTNF3, C1orf116, C1orf122, C8orf33, CA12, CACFD1, CACYBP, CALU, CAMK2N1, CANT1, CAPNS1, CBFB, CBX3, CCDC85C, CCNB1, CCND1, CCNG1, CCT2, CCT3, CCT4, CCT6A, CCT7, CCT8, CD9, CDC42EP3, CDH1, CDK1, CDK14, CDK4, CDKN1A, CERS6, CETN2, CFDP1, CHCHD10, CHCHD2, CHMP5, CHST14, CIAO2B, CIB1, CKS2, CLEC7A, CLK1, CLU, CMTM6, CNBP, CNIH1, CNIH4, CNOT12, COA6, COBLL1, COPZ1, COX16, COX5A, COX5B, COX6A1, COX7C, COXFA4, CPOX, CRACR2B, CREBL2, CRISP3, CSDE1, CTSD, CTSO, CTTN, CWH43, CYC1, CYP2J2, DAD1, DAP3, DCTPP1, DDIT4, DDX21, DDX5, DDX50, DEFB132, DEGS1, DEXI, DHCR24, DHRS7, DIO1, DLG5, DPM1, DPP4, DSC2, DSCC1, DSEL, DUSP1, DUSP16, DUSP3, DYNC1H1, DYNLL2, EBPL, ECH1, ECI1, EDEM3, EEF1A1, EEF1B2, EEF1G, EEPD1, EFNA5, EFNB2, EHBP1, EID1, EIF1, EIF2S1, EIF2S3, EIF3D, EIF3E, EIF3I, EIF3J, EIF4B, EIF4EBP1, EIF4H, EIF5A, ELAPOR1, ELL2, ELOVL5, EMC6, ENC1, ENDOG, ENO1, ENPP4, ENPP5, EPDR1, EPHX1, EPN1, EPPK1, ERH, ETV1, EXOC7, F2RL1, FAM111A, FAM162A, FAM32A, FASN, FAU, FBL, FBXL17, FBXW5, FGFRL1, FH, FKBP4, FKBP8, FLNB, FLOT2, FOLH1, FOXA1, FOXP4, FTH1, FTL, FXYD3, G3BP1, G3BP2, GABARAPL1, GAGE4, GAL, GALNT10, GANAB, GAPDH, GASK1B, GBF1, GDF15, GDI2, GDPD1, GET3, GGCT, GGT1, GLO1, GNG10, GNL3, GPAA1, GPNMB, GPR137B, GPX1, GRIN3A, GSR, GSTO1, GUCD1, GUCY1A1, H1-0, H1-2, H2AC21, H2AJ, H2BC26, H2BC5, H4C8, HDGF, HDLBP, HEBP2, HERC3, HES6, HINT1, HLA-A, HLA-B, HLA-C, HMGA1, HMGB1, HMGB2, HMOX1, HNRNPA2B1, HNRNPC, HNRNPF, HNRNPK, HPGD, HSD11B2, HSDL2, HSP90AA1, HSP90AB1, HSP90B1, HSPA5, HSPA8, HSPB1, HSPD1, HSPH1, IDH1, IDH3B, IFI6, IFT57, IGF2R, IGFBP3, ILF2, ILRUN, IMP4, IMPDH2, IRAK1, ISY1-RAB43, ITM2B, KCNN2, KDELR2, KDM1A, KDM2A, KDM4B, KDM6A, KIAA0513, KIAA1217, KIF1C, KITLG, KLK2, KLK3, KLK4, KPNA2, KRT20, KRT8, LAD1, LAMA3, LAMB2, LAMC1, LAPTM4B, LDHA, LDHB, LDOC1, LEO1, LEPROT, LMAN1, LPAR3, LPXN, LRP3, LRRC58, LRRC7, LSR, LTAP1, LUZP2, LYPLA2, LYST, MAD2L1, MAN2B1, MAOA, MAPK8IP1, MARCHF2, MAST4, MAT2A, MAZ, MB, MCCC2, MCFD2, MCM7, MDK, MGAT1, MICOS10, MIF, MKNK2, MLLT1, MME, MMUT, MORF4L1, MORF4L2, MPLKIP, MPZL1, MRFAP1, MRFAP1L1, MRPL17, MRPL18, MRPL32, MRPL37, MRPL40, MRPL42, MRPL45, MRPL51, MRPL54, MRPS18A, MRPS23, MRPS35, MT-CO1, MT-CO2, MT-ND3, MT-ND5, MT-ND6, MT1G, MT2A, MTHFD2, MXI1, MYBPC1, MYC, MYH9, MYO6, NAAA, NACA, NACC1, NAP1L1, NCAM2, NDRG1, NDUFA1, NDUFAB1, NDUFAF2, NDUFB11, NDUFB3, NDUFB4, NDUFC2-KCTD14, NDUFS5, NEDD8, NEDD8-MDP1, NETO1, NFE2L1, NHSL3, NIFK, NIP7, NIPA2, NIPAL2, NKX3-1, NME2, NOB1, NOLC1, NONO, NOP56, NOP58, NOS3, NPC1, NPM1, NPPC, NR2C2AP, NRN1, NSA2, NUCKS1, NUCLEOLIN, NUDCD2, NUMA1, NUP58, OAZ1, ODC1, OGFR, OIP5, OLA1, ORC5, OSBPL5, OSR2, OSTF1, OXCT1, P4HB, PABPC1, PACS1, PACSIN2, PAG1, PAGR1, PAICS, PAK1IP1, PARK7, PBK, PCBP1, PDIA4, PDXP, PEA15, PEBP1, PEG3, PERP, PFDN2, PFDN4, PFKL, PFKP, PGAM1, PGAP6, PGK1, PGM1, PHB2, PHF23, PIGC, PIK3CD, PINK1, PKIB, PKN1, PLA2G4F, PLA2G5, PLEC, PLEKHB1, PLGRKT, PMEPA1, PNMA1, PNN, PNP, PODXL2, POLR1E, PPA1, PPAN-P2RY11, PPDPF, PPIA, PPIB, PRAC1, PRDX1, PRDX2, PRDX5, PRMT5, PRMT6, PRPF38A, PRUNE2, PSKH1, PSMA2, PSMA4, PSMA7, PSMB1, PSMB3, PSMB5, PSMC4, PSMD13, PTGES3, PTGFR, PTGR1, PTMA, PTPRF, PTPRM, PTPRR, PTTG1, PWP1, PYCR2, PYGB, RAB1B, RAB27B, RAB29, RAB31, RAC1, RACK1, RAD23A, RAMAC, RAMP1, RAN, RANBP1, RASEF, RASSF3, RCN1, RDH12, REEP5, RFC3, RFX6, RGS2, RHEB, RHOU, RIPK2, RIT1, RNASEK, RNF10, RNF11, RNF144A, RNF187, RNF38, RNPEPL1, ROMO1, RPA1, RPF1, RPF2, RPL10, RPL10A, RPL11, RPL12, RPL13, RPL13A, RPL14, RPL17, RPL17-C18orf32, RPL18, RPL19, RPL22, RPL22L1, RPL23, RPL24, RPL27, RPL27A, RPL29, RPL3, RPL30, RPL31, RPL32, RPL34, RPL35, RPL35A, RPL36, RPL36AL, RPL38, RPL39, RPL4, RPL41, RPL5, RPL6, RPL7, RPL7A, RPL8, RPL9, RPS10, RPS11, RPS12, RPS13, RPS14, RPS15A, RPS16, RPS17, RPS18, RPS2, RPS20, RPS21, RPS23, RPS24, RPS25, RPS27, RPS27A, RPS29, RPS3, RPS3A, RPS4Y1, RPS5, RPS6, RPS7, RPS8, RPS9, RRAS, RRBP1, RSL1D1, RSL24D1, RTL8C, RUVBL1, S100A11, SARNP, SAT1, SCAMP1, SCP2, SDC2, SEC11C, SEC61B, SEMA3C, SEMA6A, SEMG2, SEPHS2, SERBP1, SERINC2, SERPINI1, SESN3, SET, SETD7, SFXN4, SH3BGRL, SHC1, SHLD2, SHMT2, SHROOM1, SHTN1, SINHCAF, SLBP, SLC16A1, SLC19A2, SLC22A23, SLC25A16, SLC25A17, SLC25A33, SLC25A5, SLC25A6, SLC35F5, SLC38A1, SLC38A2, SLC39A10, SLC43A1, SLC44A2, SLC4A4, SLC7A8, SLC9D1, SLPI, SMIM13, SMIM26, SMPDL3A, SNRPB, SNRPC, SNRPD2, SNRPD3, SNRPE, SNRPN, SOX4, SPATA20, SPDEF, SPINT1, SPON2, SPRYD4, SPTAN1, SPTBN2, SPTSSA, SRP14, SRP72, SRP9, SRSF3, SSR1, SSR2, ST13, ST6GALNAC6, STEAP1, STEAP2, STIP1, STMN1, STOML2, STX12, SUCLG1, SUMF2, SVIP, SYNCRIP, SYT4, SYT7, TACC1, TAX1BP1, TBC1D9, TBC1D9B, TBCA, TCAF1, TCP1, TDG, TFAM, TGIF2-RAB5IF, THBS1, THOP1, THRB, TIMM10, TIMM17A, TK1, TLE5, TM4SF1, TMA7, TMED7, TMED7-TICAM2, TMED9, TMEFF2, TMEM123, TMEM141, TMEM184B, TMEM184C, TMEM54, TMEM69, TMEM79, TMPRSS11E, TMSB15A, TNFRSF19, TNFSF12-TNFSF13, TOM1L2, TOMM20, TOMM22, TOMM5, TOMM7, TOP2A, TP53INP1, TPI1, TPM4, TPT1, TRAP1, TRAPPC1, TRAPPC5, TRIAP1, TRIM68, TRMT10C, TRMT112, TRUB1, TRUB2, TSC22D1, TSPAN1, TTR, TUBA1A, TUBA1B, TUFM, TUFT1, TWIST1, TXN, TXN2, TXNDC5, TXNIP, TXNRD1, UAP1, UBB, UBE2K, UBE2T, UBE2V1, UBQLN1, UGCG, UGT2B15, UGT2B17, UGT2B28, UHMK1, ULBP2, UNC13B, UQCRFS1, UQCRH, USP54, UTRN, UXT, VAMP3, VANGL1, VAT1, VDAC1, VDAC2, VEGFA, VIM, VOPP1, VPS13A, WDR45B, WSB2, XRCC5, XRCC6, XRN2, YRDC, YWHAE, ZCCHC17, ZCCHC24, ZDHHC16, ZER1, ZFAND6, ZNF217, ZNF358, ZPLD1, ZW10

Column: Supplementary_Data1.xlsx-SI_E__DLD1_si_vs_scr_Nx-Unnamed_1
Caption: expressed between siMB and MB+ control cells under equivalent oxygen conditions (Tables I and **SI**)
Genes (148): AARS1, ABHD14A-ACY1, ACADVL, ACTR2, ALPG, ANKRD1, AREG, ARF1, ARF4, ARL6IP1, ASNS, ASS1, ATF4, AURKB, BACC1, C18orf32, C19orf33, CCL26, CCN1, CCNB1, CCNB2, CCT4, CCT6A, CD68, CD9, CDC20, CDCA8, CEMIP, CHAC1, CHCHD2, CLIC1, CMPK1, CNIH1, CPOX, CST7, CXCL5, CYCS, DAD1, DDIT4, DYNLT3, EEF2, EGR1, EPCAM, ERRFI1, FTH1, FTL, GANAB, GDA, GLO1, GNL3, HJURP, HMGA1, HMGB2, HMGCS1, HSP90AA1, HSPA8, HSPD1, HSPH1, ID1, IER3, IFI30, IL33, ISG15, ITGA3, ITGB4, KIF20A, KIF2C, KRT18, KRT19, KRT8, LGALS3, MALL, MB, MCM7, ME1, MRPS35, MSMO1, MT-ATP8, MT-CYB, MT-ND1, MT-ND2, MT-ND3, MT-ND4, MT-ND4L, MT-ND5, MT-ND6, MT1E, MT2A, MYL12B, NCAPD2, NOP10, NPM1, NQO1, OAZ1, PCK2, PERP, PGAM1, PGGHG, PHGDH, POMP, PPA1, PRDX1, PRDX5, PRKCSH, PSAT1, PTGES3, QPRT, RPL24, RPL27, RPL29, RPLP1, RPS12, RPS25, RPS27, S100A10, S100A16, S100P, SACK1D, SCD, SERPINB5, SESN2, SLC1A4, SLC1A5, SLC3A2, SLC7A5, TCP1, TFRC, TK1, TMA7, TMED7, TMEM14A, TMSB10, TOP2A, TPM4, TPX2, TRIB3, TUBA1B, TUBA1C, TUBB, TUBB4B, TXN, TXNIP, UBC, UBE2S, UGDH, UGT1A1, VDAC1, WSB2

Column: Supplementary_Data1.xlsx-SI_E__DLD1_si_vs_scr_Nx-Unnamed_3
Caption: expressed between siMB and MB+ control cells under equivalent oxygen conditions (Tables I and **SI**)
Genes (146): AARS1, ABHD14A-ACY1, ACADVL, ACTR2, ALPG, ANKRD1, AREG, ARF1, ARF4, ARL6IP1, ASNS, ASS1, ATF4, AURKB, BACC1, C18orf32, C19orf33, CCL26, CCN1, CCNB1, CCNB2, CCT4, CCT6A, CD68, CD9, CDC20, CDCA8, CEMIP, CHAC1, CHCHD2, CLIC1, CMPK1, CNIH1, CPOX, CST7, CXCL5, CYCS, DAD1, DDIT4, DYNLT3, EEF2, EGR1, EPCAM, ERRFI1, FTH1, FTL, GANAB, GDA, GLO1, GNL3, HJURP, HMGA1, HMGB2, HMGCS1, HSP90AA1, HSPA8, HSPD1, HSPH1, IER3, IFI30, IL33, ISG15, ITGA3, ITGB4, KIF20A, KIF2C, KRT18, KRT19, KRT8, LGALS3, MALL, MB, MCM7, ME1, MRPS35, MSMO1, MT-ATP8, MT-CYB, MT-ND1, MT-ND2, MT-ND3, MT-ND4, MT-ND4L, MT-ND5, MT-ND6, MT1E, MT2A, MYL12B, NCAPD2, NOP10, NPM1, NQO1, OAZ1, PCK2, PERP, PGAM1, PGGHG, PHGDH, POMP, PPA1, PRDX1, PRDX5, PRKCSH, PSAT1, PTGES3, QPRT, RPL24, RPL27, RPL29, RPLP1, RPS12, RPS25, RPS27, S100A10, S100A16, S100P, SACK1D, SCD, SERPINB5, SESN2, SLC1A4, SLC1A5, SLC3A2, SLC7A5, TCP1, TFRC, TK1, TMA7, TMED7, TMEM14A, TOP2A, TPM4, TPX2, TRIB3, TUBA1B, TUBA1C, TUBB, TUBB4B, TXN, TXNIP, UBC, UBE2S, UGDH, UGT1A1, VDAC1, WSB2

Column: Supplementary_Data1.xlsx-SI_F__DLD1_si_vs_scr_Hx-Unnamed_1
Caption: expressed between siMB and MB+ control cells under equivalent oxygen conditions (Tables I and **SI**)
Genes (521): ACTB, ACTG1, ACTR2, ADAM10, ADD3, AGR2, AHNAK, ALDOA, ALKBH5, ALYREF, AMOTL2, ANLN, ANP32B, ANXA1, ANXA3, AP1S1, APOBEC3B, ARCN1, AREG, ARF1, ARHGAP11A, ARHGDIA, ARL4C, ARL6IP1, ARLN, ARPC1A, ASCL2, ASF1B, ATAD2, ATF4, ATP1B1, ATP6V0C, ATXN1L, AURKA, AURKAIP1, AURKB, AZIN1, B3GNT3, BAG3, BAG6, BAK1, BHLHE40, BIRC5, BMP4, BRD2, BRI3, BSG, BUB1, BUB1B, BUD31, BZW1, C12orf57, C19orf53, C6orf62, CALM2, CALR, CAMLG, CBX3, CBX4, CCDC9, CCL26, CCN1, CCNA2, CCNB1, CCNB2, CCNG1, CCT8, CD46, CDC20, CDC25C, CDC6, CDCA2, CDCA8, CDH1, CDH17, CDK1, CDK11B, CDK2AP2, CDKN1A, CDKN1C, CEBPB, CEBPZ, CENPA, CENPF, CEP20, CEP55, CHAC1, CHCHD2, CHMP2A, CHPF, CIAO2B, CIB1, CKAP2, CKAP5, CLDN2, CLDN4, CLDN7, CMAS, CNN3, COPE, COPZ1, CORO1B, COX6A1, CPOX, CRKL, CSE1L, CSRNP1, CST7, CTDSPL, CTNNAL1, CTSD, CUTA, CXCL8, CYSTM1, DAPK3, DARS1, DDIT3, DDX39B, DEDD2, DEPDC1, DGAT1, DHCR7, DHPS, DLGAP5, DNAJB2, DNASE2, DUSP1, DUSP5, DUSP6, DXO, ECT2, EDF1, EEF1A1, EEF1G, EEF2, EGR1, EI24, EIF1, EIF4A1, EIF4G2, EIF5A, ELF3, ELOB, ENC1, ENO1, EPCAM, ERO1A, ERRFI1, F3, FASN, FAT1, FAU, FDFT1, FDPS, FLNA, FLNB, FOS, FOXO3, FOXQ1, FSCN1, FTH1, FUCA1, GADD45B, GANAB, GBP3, GDA, GDF15, GET3, GJB2, GJB3, GNAI3, GNB2, GOLGA5, GPRC5A, GPSM2, GPX4, GTF2F1, GUK1, H1-0, H1-10, H1-2, H2AC21, HDDC2, HDGF, HERPUD1, HES1, HES4, HIGD2A, HJURP, HMGA1, HMGB1, HMGB2, HMGCS1, HMMR, HNRNPA1, HNRNPA2B1, HNRNPK, HNRNPUL2, HOXA5, HPRT1, HSP90AA1, HSP90B1, HSPA1B, HSPA8, HSPD1, ID1, ID2, IER2, IER3, IGFBP4, IGFL1, IL32, INSIG1, IRF7, IRS1, ISG15, ITGA6, ITM2B, ITPRID2, JUN, JUND, JUP, KDELR1, KIF11, KIF20A, KIF20B, KIF2C, KIF4A, KIFC1, KIT, KLF6, KNSTRN, KPNA2, KRT10, KRT19, KRT8, KRTAP2-3, KRTAP3-1, LAMB3, LAPTM4A, LDHA, LDHB, LENG8, LGALS1, LGALS3, LMF2, LMNB1, LRRC8A, LYPLA2, MAD2L1, MAFG, MAFK, MAL2, MALL, MAP1LC3B, MB, MED10, MELK, MET, MGAT5, MICA, MID1IP1, MIDN, MIEN1, MIF, MKI67, MKNK2, MRFAP1, MRPL18, MRPL41, MRPL55, MRPS34, MSMO1, MT-ATP6, MT-CO1, MT-CO2, MT-CO3, MT-CYB, MT-ND1, MT-ND2, MT-ND3, MT-ND4, MT-ND4L, MT-ND5, MT1X, MT2A, MVD, MXD1, MYDGF, MYL12A, MYL12B, NAP1L1, NCAPD2, NCAPG, NCAPH, NDC80, NDRG1, NEDD8-MDP1, NEK2, NELFE, NEU1, NFE2L3, NFKBIA, NHP2, NQO1, NR1D1, NT5E, NUCKS1, NUCLEOLIN, NUSAP1, OAZ1, ODC1, OIP5, OLFML3, OLR1, OSER1, P4HA1, P4HB, PAICS, PARM1, PBK, PDIA4, PERP, PFDN2, PFN2, PGAM1, PGAM5, PGK1, PHF1, PHLDA1, PHLDA2, PHPT1, PIM3, PIP4P1, PKM, PKP2, PLCXD1, PNPLA2, PNRC2, POLR3GL, POLRMT, PPP1R11, PPP1R15A, PPP1R15B, PPT1, PRAF2, PRC1, PRDX1, PRDX5, PRELID1, PRNP, PRSS22, PRSS23, PRSS8, PSAP, PSMA2, PSMA3, PSMC4, PSME1, PTBP1, PTMA, PTMS, PTPN13, PTTG1, PUSL1, QPCT, QPRT, RACGAP1, RAD21, RHOA, RHOB, RHOBTB3, RMDN3, RNH1, RPL10, RPL11, RPL12, RPL13A, RPL17, RPL18, RPL18A, RPL29, RPL3, RPL30, RPL35, RPL36, RPL36AL, RPL39, RPL8, RPLP2, RPS12, RPS13, RPS15A, RPS16, RPS18, RPS2, RPS23, RPS24, RPS27, RPS27A, RPS28, RPS4X, RPS6, RPS9, RRM2, RUMY4, S100A11, S100A14, S100A16, S100P, SACK1D, SAT2, SAV1, SCAMP3, SCD, SCRN1, SDCBP, SDCBP2, SELENOF, SEMA3B, SEPTIN10, SF3B5, SFN, SGO2, SGPL1, SGTA, SH3BGRL3, SH3GL1, SLC12A2, SLC25A1, SLC25A22, SLC25A6, SLC35A1, SLC3A2, SLC75A1, SMC4, SMIM26, SOD1, SPAG5, SPNS1, SPNS2, SPSB3, SPTLC2, SQSTM1, SREBF1, SRP9, SRPRA, SS18L2, STARD7, STMN1, STT3B, TACC3, TACSTD2, TAF13, TAX1BP1, TCAF1, TEAD1, TGFB2, THOC7, TIMM10B, TKT, TM4SF1, TMA7, TMED7, TMED9, TMEM120B, TMEM123, TMEM208, TMEM52B, TMSB10, TMUB1, TNFRSF10D, TNFRSF21, TNS4, TOMM5, TOP1, TOP2A, TPI1, TPM4, TPRG1L, TPT1, TPX2, TRMT1, TRMT112, TSPAN1, TSPAN13, TSSC4, TUBA1B, TUBA1C, TUBB4B, TUT1, TWSG1, TYMS, UBB, UBC, UBE2C, UBE2E1, UBE2M, UBE2S, UBE2T, UBXN6, UFC1, ULBP2, UPP1, UQCRQ, USO1, VMP1, WDR83OS, XAB2, YIPF2, YKT6, YWHAE, YWHAQ, ZC3HAV1L, ZFP36, ZNF146, ZNF598, ZNF761, ZNRD2, ZSWIM8, ZYX

Column: Supplementary_Data1.xlsx-SI_F__DLD1_si_vs_scr_Hx-Unnamed_3
Caption: expressed between siMB and MB+ control cells under equivalent oxygen conditions (Tables I and **SI**)
Genes (515): ACTB, ACTG1, ACTR2, ADAM10, ADD3, AGR2, AHNAK, ALDOA, ALKBH5, ALYREF, AMOTL2, ANLN, ANP32B, ANXA1, ANXA3, AP1S1, APOBEC3B, ARCN1, AREG, ARF1, ARHGAP11A, ARHGDIA, ARL4C, ARL6IP1, ARLN, ARPC1A, ASCL2, ASF1B, ATAD2, ATF4, ATP1B1, ATP6V0C, ATXN1L, AURKA, AURKAIP1, AURKB, AZIN1, B3GNT3, BAG3, BAG6, BAK1, BHLHE40, BIRC5, BMP4, BRD2, BRI3, BSG, BUB1, BUB1B, BUD31, BZW1, C12orf57, C19orf53, C6orf62, CALR, CAMLG, CBX3, CBX4, CCDC9, CCL26, CCN1, CCNA2, CCNB1, CCNB2, CCNG1, CCT8, CD46, CDC20, CDC25C, CDC6, CDCA2, CDCA8, CDH1, CDH17, CDK1, CDK11B, CDK2AP2, CDKN1A, CDKN1C, CEBPB, CEBPZ, CENPA, CENPF, CEP20, CEP55, CHAC1, CHCHD2, CHMP2A, CHPF, CIAO2B, CIB1, CKAP2, CKAP5, CLDN2, CLDN4, CLDN7, CMAS, CNN3, COPE, COPZ1, CORO1B, COX6A1, CPOX, CRKL, CSE1L, CSRNP1, CST7, CTDSPL, CTNNAL1, CTSD, CUTA, CXCL8, CYSTM1, DAPK3, DARS1, DDIT3, DDX39B, DEDD2, DEPDC1, DGAT1, DHCR7, DHPS, DLGAP5, DNAJB2, DNASE2, DUSP1, DUSP5, DUSP6, DXO, ECT2, EDF1, EEF1A1, EEF1G, EEF2, EGR1, EI24, EIF1, EIF4A1, EIF4G2, EIF5A, ELF3, ELOB, ENC1, ENO1, EPCAM, ERO1A, ERRFI1, F3, FASN, FAT1, FAU, FDFT1, FDPS, FLNA, FLNB, FOS, FOXO3, FOXQ1, FSCN1, FTH1, FUCA1, GADD45B, GANAB, GBP3, GDA, GDF15, GET3, GJB2, GJB3, GNAI3, GNB2, GOLGA5, GPRC5A, GPSM2, GPX4, GTF2F1, GUK1, H1-0, H1-10, H1-2, H2AC21, HDDC2, HDGF, HERPUD1, HES1, HES4, HIGD2A, HJURP, HMGA1, HMGB1, HMGB2, HMGCS1, HMMR, HNRNPA1, HNRNPA2B1, HNRNPK, HNRNPUL2, HOXA5, HPRT1, HSP90AA1, HSP90B1, HSPA8, HSPD1, ID2, IER2, IER3, IGFBP4, IGFL1, IL32, INSIG1, IRF7, IRS1, ISG15, ITGA6, ITM2B, ITPRID2, JUN, JUND, JUP, KDELR1, KIF11, KIF20A, KIF20B, KIF2C, KIF4A, KIFC1, KIT, KLF6, KNSTRN, KPNA2, KRT10, KRT19, KRT8, KRTAP3-1, LAMB3, LAPTM4A, LDHA, LDHB, LENG8, LGALS1, LGALS3, LMF2, LMNB1, LRRC8A, LYPLA2, MAD2L1, MAFG, MAFK, MAL2, MALL, MAP1LC3B, MB, MED10, MELK, MET, MGAT5, MICA, MID1IP1, MIDN, MIEN1, MIF, MKI67, MKNK2, MRFAP1, MRPL18, MRPL41, MRPL55, MRPS34, MSMO1, MT-ATP6, MT-CO1, MT-CO2, MT-CO3, MT-CYB, MT-ND1, MT-ND2, MT-ND3, MT-ND4, MT-ND4L, MT-ND5, MT1X, MT2A, MVD, MXD1, MYDGF, MYL12A, MYL12B, NAP1L1, NCAPD2, NCAPG, NCAPH, NDC80, NDRG1, NEDD8-MDP1, NEK2, NELFE, NEU1, NFE2L3, NFKBIA, NHP2, NQO1, NR1D1, NT5E, NUCKS1, NUCLEOLIN, NUSAP1, OAZ1, ODC1, OIP5, OLFML3, OLR1, OSER1, P4HA1, P4HB, PAICS, PARM1, PBK, PDIA4, PERP, PFDN2, PFN2, PGAM1, PGAM5, PGK1, PHF1, PHLDA1, PHLDA2, PHPT1, PIM3, PIP4P1, PKM, PKP2, PLCXD1, PNPLA2, PNRC2, POLR3GL, POLRMT, PPP1R11, PPP1R15A, PPP1R15B, PPT1, PRAF2, PRC1, PRDX1, PRDX5, PRELID1, PRNP, PRSS22, PRSS23, PRSS8, PSAP, PSMA2, PSMA3, PSMC4, PSME1, PTBP1, PTMA, PTMS, PTPN13, PTTG1, PUSL1, QPCT, QPRT, RACGAP1, RAD21, RHOA, RHOB, RHOBTB3, RMDN3, RNH1, RPL10, RPL11, RPL12, RPL13A, RPL17, RPL18, RPL18A, RPL29, RPL3, RPL30, RPL35, RPL36, RPL36AL, RPL39, RPL8, RPLP2, RPS12, RPS13, RPS15A, RPS16, RPS18, RPS2, RPS23, RPS24, RPS27, RPS27A, RPS28, RPS4X, RPS6, RPS9, RRM2, S100A11, S100A14, S100A16, S100P, SACK1D, SAT2, SAV1, SCAMP3, SCD, SCRN1, SDCBP, SDCBP2, SELENOF, SEMA3B, SEPTIN10, SF3B5, SFN, SGO2, SGPL1, SGTA, SH3BGRL3, SH3GL1, SLC12A2, SLC25A1, SLC25A22, SLC25A6, SLC35A1, SLC3A2, SLC75A1, SMC4, SMIM26, SOD1, SPAG5, SPNS1, SPNS2, SPSB3, SPTLC2, SQSTM1, SREBF1, SRP9, SRPRA, SS18L2, STARD7, STMN1, STT3B, TACC3, TACSTD2, TAF13, TAX1BP1, TCAF1, TEAD1, TGFB2, THOC7, TIMM10B, TKT, TM4SF1, TMA7, TMED7, TMED9, TMEM120B, TMEM123, TMEM208, TMEM52B, TMUB1, TNFRSF10D, TNFRSF21, TNS4, TOMM5, TOP1, TOP2A, TPI1, TPM4, TPRG1L, TPT1, TPX2, TRMT1, TRMT112, TSPAN1, TSPAN13, TSSC4, TUBA1B, TUBA1C, TUBB4B, TUT1, TWSG1, TYMS, UBB, UBC, UBE2C, UBE2E1, UBE2M, UBE2S, UBE2T, UBXN6, UFC1, ULBP2, UPP1, UQCRQ, USO1, VMP1, WDR83OS, XAB2, YIPF2, YKT6, YWHAE, YWHAQ, ZC3HAV1L, ZFP36, ZNF146, ZNF598, ZNF761, ZNRD2, ZSWIM8, ZYX

Column: ijmm-45-02-0385.nxml--Upstream_TF
Caption: mRNA expression of their target genes was examined using bioinformatic IPA upstream regulator analysis (**Table III**)  Ingenuity Pathway analysis of upstream regulator activity inferred from differential target gene expressionFold chATF3ATF4CDKN2ACTNNB1EHFERGETV5FOXM1FOXO1FOXO3FOXO4GATA4GLI1HAND2HIF1AHLXHOXD10IRF3JUNKDM5BMDM2MITFMYCMYOCDNANOGNEUROG1NFIXRELASATB1SMAD4SMARCA4SNAI2SP1STAT1STAT3TBX5TP53TP63TP73YAP1
Genes (40): ATF3, ATF4, CDKN2A, CTNNB1, EHF, ERG, ETV5, FOXM1, FOXO1, FOXO3, FOXO4, GATA4, GLI1, HAND2, HIF1A, HLX, HOXD10, IRF3, JUN, KDM5B, MDM2, MITF, MYC, MYOCD, NANOG, NEUROG1, NFIX, RELA, SATB1, SMAD4, SMARCA4, SNAI2, SP1, STAT1, STAT3, TBX5, TP53, TP63, TP73, YAP1
